Paper: PMC11215776
Source: Rummagene, which extracts columns of genes from supplementary tables. Genes are given as human symbols even where the study used another organism, and not in the table's order.

Column: jp4c02289_si_001.pdf-1-S15
Genes (10): RPS29, RPS21, RPS17, RPS27, RPS23, RPS25, HTR1E, RPS16, RPS19, RPS15

Column: jp4c02289_si_001.pdf-1-Unnamed_1; jp4c02289_si_001.pdf-1-Unnamed_2
Genes (6): RPS24, RPS18, RPS20, RPS26, RPS28, FAU
